Gene lists read by software from the paper's tables and supplementary files (Rummagene). Names were converted to human gene symbols, whatever the organism studied; row order is not kept.

Genes (15): SLC25A52, DSC3, DSG3, DSG4, DSC2, DSC1, MEP1B, B4GALT6, DSG2, GAREM1, TRAPPC8, RNF125, TTR, DSG1, RNF138
Column: BJD-178-284-s001.docx-0-Name
Caption: deletion spanning 2·6 Mb, including DSC2, DSG2 and 13 other genes: arr[GRCh37] 18q12·1(27188342_29793320)x1 (Table **S1**)  Table S1 Genes within the 2·6‐Mb deleted region  Click here for additional data file

Paper: PMC5813196
